Paper: PMC13398782
Source: Rummagene, which extracts columns of genes from supplementary tables. Genes are given as human symbols even where the study used another organism, and not in the table's order.

Column: v1.xml-TABLE_1-Name
Genes (12): ESR1 HMOX1 AKT1 INS TNF MMP2 CASP3 BCL2 TGFB1 MMP9 PPARG EGFR
